Paper: PMC12254336
Gene lists read by software from the paper's tables and supplementary files (Rummagene). Names were converted to human gene symbols, whatever the organism studied; row order is not kept.

Column: 41698_2025_947_MOESM1_ESM.docx-5-Lestaurtinib_interacting_kinases_Kd_500nM_Klaeger_et_al
Genes (80): MAP4K3 ERN1 PRKD3 MAP4K5 NTRK1 PRKX CDK5 RPS6KA3 FLT3 MAP4K2 TGFBR1 AAK1 PKN1 IRAK4 STK10 CDK2 GAK MAP3K6 TNK2 MARK4 PRKAG1 MAP3K11 LATS1 CAMK2G IRAK3 PRKD2 RET MAPK8 MYLK3 SIK2 AURKA DYRK1A PRKAA1 CAMK2D MINK1 SLK TBK1 BMP2K PRKCA PKN2 TNK1 ACVR1B CDK3 CDK4 PRKAG2 SYK PLK4 SIK3 CAMKK2 PAK4 IKBKE FER RPS6KA1 MAP2K6 MAP3K5 CHEK1 ERN2 TGFBR2 BTK STK4 CLK1 MAP2K1 PHKG2 MARK2 RPS6KA4 MAP3K2 MARK3 MAP2K2 AURKB STK3 NQO2 MAPK10 PDGFRB MAP4K1 ULK3 MAP2K5 RPS6KA6 MELK MAP2K3 MAPK9

Column: 41698_2025_947_MOESM1_ESM.docx-5-STAT1-S727_predicted_kinases_Top_30_PhosphoSitePlus
Genes (30): CDK7 MAPK7 DYRK4 CSNK2A1 ATM ATR MAPK11 MAPK8 CDK19 CSNK2A2 DYRK1B DYRK2 MAPK13 MOK CILK1 CAMK2G PRKDC FAM20C DYRK3 MAPK10 CDK8 MAPK1 DYRK1A PDK4 MTOR SMG1 MAPK3 MAPK14 MAPK9 MAPK12

Column: 41698_2025_947_MOESM1_ESM.docx-5-STAT3-S727_predicted_kinases_Top_30_PhosphoSitePlus
Genes (28): MAPK9 MOK MAPK7 CDK2 CDK8 MAPK15 CDK1 MAPK14 MAPK8 CDKL1 MAPK1 CDK17 CDKL5 MAPK12 CDK9 MAPK11 MAPK10 CDK13 CDK12 MAPK13 CDK19 PINK1 CDK14 CDK6 MAPK3 CDK4 CDK16 NLK

Column: 41698_2025_947_MOESM1_ESM.docx-6-Gene
Genes (11): STAT5B TYK2 STAT4 STAT6 JAK3 JAK2 STAT5A STAT1 STAT3 JAK1 STAT2
